Source: Rummagene, which extracts columns of genes from supplementary tables. Genes are given as human symbols even where the study used another organism, and not in the table's order.

Genes (63): BTBD8, NFKBIB, ICAM3, ARHGAP27, CD226, NSF, TULP1, WNT3, ZGLP1, CASP8, RPL3, MAPT, CRHR1, TYK2, KEAP1, PPARD, CCDC88B, NIF3L1, CASP10, RPAP2, ORC2, PFKFB3, STAT4, IRF4, TEAD3, ARNT, PDE4A, CFLAR, BLK, CARMIL1, KANSL1, DEF6, SETDB1, RAVER1, IL10, RPL10A, IL2RA, RBM17, HYCC2, ARID5B, DGKQ, SPIB, SYNGR1, SLC17A1, ARL17B, RPS6KA4, NDUFB3, TCP11, PLEKHM1, CDC37, FANCE, CUX2, SLC17A3, C1orf146, XKR6, CTSB, TAB1, YTHDC2, PDHX, SLC17A4, PLCL1, STAT1, BLTP3A
Column: JCMM-29-e70930-s001.xlsx-Table-S4-SNPs-Unnamed_15

Genes (359): FIGNL1, FKBP5, VPS29, FAM89B, ZGLP1, RGS21, MYL5, PACSIN1, COQ10B, ITGB3, HOXB1, SGSM3, NUDT3, PRUNE1, FTCDNL1, AP1M2, IL20RA, HSPD1, MCC, RGS13, MEN1, MTMR11, TUFT1, FERMT3, RO60, EVI5, MAPT, DTX3, STRADB, UVSSA, BNIP5, SLC25A46, TRPT1, LYSMD1, CATSPERZ, TNFAIP3, SLC25A4, ITGA2B, MSRA, DBF4B, SF3B1, FLRT1, SETSIP, ACBD4, TIPE2, VRK2, UCHL5, SV2A, CERS2, CASP1, XKR6, FNDC3A, CCDC112, RAB34, SPPL2C, TMEM237, ESRRA, DOK6, GJC1, FAM187A, ECHDC2, MCL1, ZNRD2, FAM167A, GFAP, TMEM26, CABCOCO1, ARID5B, APC, SETDB1, OLFM2, C1orf56, RAVER1, RP1L1, CASP10, CDKN2D, MAPK14, CASP8, MOB4, LHFPL5, HIGD1B, SH3BGRL2, ME3, JCHAIN, EPHX4, PPBP, SCNM1, DCAKD, FEM1C, CATSPERT, ATF4, TMED5, KRI1, CDC7, UBXN4, JTB, PARP3, CD226, HVCN1, RPL3, ZPBP, SLC49A3, C1orf198, MYL4, CTSK, STAT1, BLK, SPATA32, ICAM5, DEFB134, COL6A3, NDUFB3, MYEF2, PAPOLG, ARID2, IKZF1, RPS19BP1, GABPB2, KEAP1, SACK1F, BNIPL, TEAD3, RAD9B, LGALS3BP, MAPKAPK5, F13A1, GNG11, PDE4A, RASGRP2, HEXIM1, MGAT3, DNMT1, MAEA, PRSS55, GTPBP1, GOLPH3L, KCNN2, DIPK1A, IRF8, KANSL1, DCP2, BLTP3A, TMEM175, WNT3, PPP1CC, ECM1, MPP4, PFKM, ABCA13, SLC7A1, STAT4, CLK1, LRRC37A2, CDC42SE1, BRAP, PLEKHM1, GOSR2, FLACC1, LRRC37A, ILRUN, PHETA1, PDGFB, PIGG, HOXB2, MINDY1, PERP, WNT9B, FANCL, GPR137, C1orf146, FDFT1, ENSA, KPNB1, MTMR9, BOLL, TBKBP1, SLC18B1, RPS6KA4, PLCL1, TMEM232, APH1A, HSPE1-MOB4, C2orf69, SLC26A8, NMT1, SRP19, RPRD2, CBX7, C2orf66, FAM216A, SUCLA2, NPTXR, ATP5ME, CTSB, SYNGR1, SNX15, GAK, NRBF2, TAB1, SH2B3, NEIL2, LRRC37A3, PNPO, ICAM4, SATB2, ALDH2, CDC27, CDK1, BTBD8, ADSL, DDX60, MAP3K14, MARS2, IFI44, MCM6, CCDC150, HORMAD1, TYK2, IL22RA2, CCDC85A, CSF1R, RPS10-NUDT3, PRR15L, MIEF1, MTF2, STH, HEXIM2, PPP1R14B, RHOBTB1, PRDX5, CTBP1, HSPE1, TMED1, TARS2, VWDE, USP17L2, PGGT1B, FANCE, CTSS, FGFRL1, TRMT112, EFCAB13, RPS10, RPL10A, ARL5B, GPN3, ADAMTSL4, ERP29, RPRML, TNRC6B, ARMC12, PARVB, GLRX2, CCDC43, ZNF76, TRIM36, HYCC2, PSMD4, MLLT11, CUX2, ORC2, MS4A7, ARNT, JOSD1, ANXA9, PPIL3, SNRPC, RPAP2, TCEAL1, EFTUD2, SHFL, FGFR3, ZNF23, C19orf38, TMOD4, TAF11, NAA25, PLAAT3, USP17L7, IDUA, CCDC88B, NSF, ARPC3, PNPLA1, CPLX1, PTPDC1, DARS1, ARL17B, SPDEF, SLC44A2, SLC35G5, RNF212, JMJD1C, CTPS2, MRPS21, PCGF3, PNPT1, ARHGAP27, PPARD, PGAP1, ZNF365, TCP11, PINX1, CDC37, APOBEC3A, ANGPTL6, STX1B, ARFGEF3, TBX21, MPP3, FDX2, PLEKHG4, PGAP2, PPP4R3B, NUDT1, NRXN2, BAD, DEF6, GTF3C3, SCUBE3, SLC26A1, DNAAF19, DGKQ, SP6, ANKS1A, COX6B1, BCL11A, TMEM116, SPMIP7, PLCB3, ICAM1, RFTN2, RGS1, LINC02210-CRHR1, EFEMP1, ATXN2, ICAM3, FKBP2, NIF3L1, GLS2, CFLAR, ANKRD44, NAALADL1, TRAK2, ARL17A, TSC22D1, EIF3G, YTHDC2, RGS2, TCTN1, B3GALT2, VEGFB, REEP5, RTKN2, MX1, CRHR1, DNAJC4, ACAD10, MRPL4
Column: JCMM-29-e70930-s001.xlsx-Table-S6-FUMA_genes-Unnamed_10

Genes (10): DEF6, PLEKHM1, CERS2, ID1, PLCL1, RPL10A, CASP10, XKR6, ANXA9, TMEM175
Column: JCMM-29-e70930-s001.xlsx-Table-S12-MR_SS-Unnamed_3

Genes (13): ANXA9, TMEM175, ARHGAP27, ID1, PLEKHM1, XKR6, CASP10, DEF6, RPL10A, PLCL1, CERS2, GOLPH3L, CFLAR
Column: JCMM-29-e70930-s001.xlsx-Table-S13-MR_T1D-Unnamed_3

Paper: PMC12648307
